Source: Rummagene, which extracts columns of genes from supplementary tables. Genes are given as human symbols even where the study used another organism, and not in the table's order.

Genes (5): MAG, LINGO1, OMG, RTN4R, RTN4
Column: brainsci-10-00005.nxml--Gene_Symbol; brainsci-10-00005.nxml--Gene
Caption: MAF reference-values from National Center for Biotechnology Information [65], choosing the Northern Sweden population (**Table 3**)  Fifteen SNPs associated with Nogo-type signaling investigated for association to migraine in a Swedish cohortRTN4LINGO1OMGPMAGRTN4R

Paper: PMC7016645
